Gene lists read by software from the paper's tables and supplementary files (Rummagene). Names were converted to human gene symbols, whatever the organism studied; row order is not kept.

Genes (48): ABO, BCL7B, BMAL1, CD300LF, CENPW, CHD9, CPS1, CRP, DIP2B, DMXL2, EIF5A2, FABP1, FGB, FRK, FTO, GCKR, HLA-DQA1, HNF1A, HNF4A, IKZF2, IL1R1, IL38, IL6, IL6R, JMJD1C, L3MBTL3, LEPR, LIPA, MADD, METAP2, NSMCE2, ONECUT1, ONECUT2, PABPC4, PLEC, PSMG1, RGS6, RORA, SPPL2A, STARD10, TMEM18, TOMM22, TOMM7, TRAIP, TRPS1, ZDHHC18, ZGPAT, ZNF644
Column: Table_1.doc-0-Unnamed_3
Caption: included in the analysis of ICH. The summary genetic association data are reported in **Supplementary Table S1**  Click here for additional data file

Paper: PMC7890085
